Source: Rummagene, which extracts columns of genes from supplementary tables. Genes are given as human symbols even where the study used another organism, and not in the table's order.

Genes (42): F13A1, CATSPERB, NCAPH2, CYFIP2, AKAP6, NRG2, FOXN3, TAF1B, ELOVL7, ST6GALNAC3, SCARA5, RPS6KA2, SPRR2G, AFF3, DKK2, LAMA2, INKA2, PCCA, MYO5B, KCND3, ERCC8, MICAL3, NDUFAF2, CAT, CAV2, SPRR2B, CELSR1, CCNF, IQGAP2, RCN1, CLTA, SLC35F3, SLC39A11, TOX, ZBTB7C, TNFRSF9, ZNF717, TENT5A, SYT9, MYOM2, UNC13C, PFKFB3
Column: v1.xml-Table_C1-Gene

Genes (41): TENT5A, ERCC8, ZBTB7C, LAMA2, PFKFB3, PCCA, SYT9, MICAL3, SH2D4A, UNC13C, CAV2, SPRR2G, KCND3, CELSR1, ELOVL7, NRG2, TNPO1, MYO5B, RPS6KA2, MYOM2, INKA2, SLC2A14, TASP1, CCNF, AFF3, CCDC3, IQGAP2, SLC35F3, ST6GALNAC3, FOXN3, SPRR2B, ZNF717, SLC39A11, NCAPH2, CATSPERB, NDUFAF2, ROBO2, SLC36A2, RCN1, F13A1, TOX
Column: v1.xml-Table_C2-Gene

Paper: PMC9426288
